Paper: PMC10238494
Source: Rummagene, which extracts columns of genes from supplementary tables. Genes are given as human symbols even where the study used another organism, and not in the table's order.

Column: 41598_2023_36159_MOESM1_ESM.xlsx-Supplementary_Data_S1-Gene
Caption: we first prepared a mixture of 40 breast, 20 pancreatic, 20 thyroid, 20 ovarian, **1**  Supplementary Information
Genes (392): LAMP2, HPX, KLKB1, YES1, SERPINA7, IGF1, NXPH2, KNG1, ROBO4, PF4, INHBC, ECM2, SPP2, SLITRK6, F7, APOA4, FCN3, MAN1A1, HEXB, MCEE, MMP11, SPOCK1, PLTP, CEMIP, IL17F, PTPRJ, SYAP1, KDM1A, PSMC5, SCGB1A1, PSG2, LCAT, HYAL1, PTPRS, ORM2, AZU1, CD163, ERBB3, ITIH4, NFE2L1, APOC2, HBA1, C4B, F11, MANF, CDH5, ITIH1, HPR, DBH, LBP, FCN2, SHH, PSORS1C2, CFB, CCL18, PPIA, ARSA, SHE, F10, HBD, IFRD1, CD86, TALDO1, APOL1, CFI, LDHB, LYVE1, TEDC1, ERBB2, MST1, S100A6, SERPIND1, CD44, MTCL2, APOA2, C4BPB, PRG4, IGLL5, RGMA, ANPEP, PROCR, ICOSLG, CHL1, LCORL, CFHR3, PRDX1, NAMPT, GP1BA, KRT9, RAB21, CAT, IGFBP2, CETP, LCP1, AOC3, COLEC11, GSN, SERPINF2, HDHD2, C1QC, F9, C8A, PRAP1, MGP, LASP1, PCOLCE, CPN1, VTN, SERPINA6, IGLL1, S100A8, MCAM, PRLH, KIR2DL4, MEX3C, BCKDHB, ALDOB, APOH, NOTCH2, NBL1, SERPINA5, EGFR, PCYOX1, UBE2V2, APOE, CFHR2, KRT1, CLN5, GGH, C1RL, CILP, PI16, TGFBI, GALNT8, PLAUR, PROS1, MMP9, ADGRG1, SELENBP1, PON1, PKM, LRG1, NPTX1, ICAM5, KRT13, BMPER, TUFM, WNT1, GSPT1, GP5, SERPING1, OLFM1, HBB, GLIPR2, TTR, C4A, F5, GC, C5, C4BPA, ZG16, HGFAC, CTHRC1, MATN4, LPA, APOA1, ACTB, HSP90B1, PROZ, F12, IL13, OCLN, ISLR, TNXB, CFD, CPN2, CRTAC1, SGCA, ITIH2, CRHBP, AHSG, ECM1, CFH, FSTL1, PLG, LYG2, IL7R, RSU1, FSTL4, C7, ANTXR2, SRGN, ENG, CCER2, CPD, SPARC, VWA7, GPR162, CFHR4, PLA2G1B, CPB2, MBL2, ISOC2, COL4A1, ADIPOQ, RBP4, LAT, DKK4, LTF, A1BG, SPINK8, ELL2, RPL3, ORM1, ADAMTS19, TPI1, FGB, FETUB, APOM, NRP1, HCRT, EPB41L2, RPL7A, ABI3BP, CA2, VNN1, MTHFD2, CES1, OMD, TNC, APOC3, C9, GPX3, ALB, F2, SNTB1, C2, APOC4, CLU, IGFBP4, APOB, VCAM1, SUCLG1, MAT2A, NFE2L3, PRNP, PIGR, FCGBP, CRY2, CP, CHGA, ITIH3, HSP90AB1, PXDN, ANXA5, IL1R2, LGALS3BP, BCHE, S100A9, IGFBP6, C8G, KRT2, C8B, COL8A1, MUC17, PGLYRP2, JCHAIN, MINPP1, PZP, MET, LRP1, APCS, AMBP, FN1, TRABD2B, AP2A1, ACP2, HP, PRSS22, APOD, ERAP1, LSAMP, AGGF1, MERTK, VASN, C3, F13B, PRDX2, DEFB135, PRSS3, CD5L, CDH13, TSKU, COL14A1, APOC1, CST3, AZGP1, APOF, BST1, ARPC5, ITGAM, SERPINA3, IL6ST, HABP2, TF, INSL6, DAND5, CLEC3B, ARB2A, SERPINA4, GPLD1, IL24, LTBP1, HRG, HINT2, ANG, IL1RAP, SAA4, SPESP1, PRDX6, MAP1B, PRKCQ, CD14, THBS1, TGFB1, CEBPG, FGG, MYBPC3, CFHR5, CA1, LRBA, HSPG2, SEMG2, A2M, GYPB, C6, IGFALS, SHBG, RAG1, OAF, CNDP1, SERPINF1, C1R, CRP, SLC3A2, CEACAM5, COL4A2, KRT10, PPBP, BMP2, AGT, VWF, SOD3, RNASE4, LDHA, BTD, FGA, USP3, SELENOP, MASP1, PEPD, ANGPTL3, RPL7, SBSN, SERPINA10, ADAMTS13, CTSD, IL17RB, CAMP, NLGN3, ADAMTSL2, LUM, XYLT1, ENO1, IGF2, C1S, MMRN2, SELL, EIF3H, ACOX1, LYZ, EMC10, SERPINC1, RNH1, PTPN18, FSHR, FAH, B2M, LGALSL, IGFBP3, ROR1, SERPINA1

Column: 41598_2023_Article_36159.pdf-0-Gene; 41598_2023_Article_36159.nxml--Gene
Caption: and 50 normal serum samples. This resulted in 30 peptides showing at least a **1**  The final validated biomarker-candidatesAPOC1CHL1MMP9FN1VWFPRDX6PPBPPRG4CLU
Genes (9): PRG4, APOC1, VWF, PRDX6, MMP9, CHL1, CLU, PPBP, FN1

Column: 41598_2023_36159_MOESM3_ESM.docx-0-Gene
Caption: the clustered networks representing vesicles, granules, lipoproteins, and membranes (Fig. 2g and Supplementary Fig. **S1**)  Supplementary Information
Genes (26): APOC1, PIGR, PPBP, LTF, GPLD1, MASP1, CPB2, FCGBP, IGF1, FN1, B2M, HBD, LYZ, VCAM1, APOF, CTSD, MMP9, PRG4, CLU, CHGA, PRDX6, C4BPA, VWF, FCN2, CHL1, THBS1

Column: 41598_2023_36159_MOESM3_ESM.docx-1-Gene
Caption: the clustered networks representing vesicles, granules, lipoproteins, and membranes (Fig. 2g and Supplementary Fig. **S1**)  Supplementary Information
Genes (16): C4BPA, VWF, PPBP, CHL1, FCGBP, PRDX6, THBS1, HBD, LTF, MMP9, PIGR, FN1, CLU, PRG4, MASP1, APOC1
